Source: Rummagene, which extracts columns of genes from supplementary tables. Genes are given as human symbols even where the study used another organism, and not in the table's order.

Genes (20): AEBP2, AUTS2, CBX4, CBX6, CBX7, CBX8, EPOP, KDM2B, L3MBTL2, PCGF1, PCGF2, PCGF3, PCGF5, PCGF6, PHC1, PHC2, PHC3, PHF1, PHF19, RYBP
Column: epigenomes-06-00023.nxml--Complex
Caption: PRC2 and the activators they antagonize in specific cell lineages and stages of differentiation. **Table 1**  In vivo and in vitro phenotypes of Polycomb mutantsPRC2PHF1PHF19EPOPPALI1/2PRC2.2AEBP2cPRC1CBX4CBX6CBX7CBX8PHC1PHC2PHC3PCGF2PCGF4ncPRC1PCGF1PCGF3PCGF5PCGF6KDM2BRYBPAUTS2L3MBTL2

Paper: PMC9397020
